Paper: PMC6925854
Source: Rummagene, which extracts columns of genes from supplementary tables. Genes are given as human symbols even where the study used another organism, and not in the table's order.

Column: 13104_2019_4853_MOESM2_ESM.xlsx-ST4-Unnamed_2
Caption: a pre-set standard set of controls. These QC results are included in Additional file **2**  Additional file 2: Table S1. Illumina Bead Array Controls Reporter for the gDNA and clDNA samples. Table S2. Top-ranked differentially methylated CpG sites for gDNA vs. clDNA (group 1). Table S3. Top-ranked differentially methylated CpG sites for gDNA vs. clDNA (group 2). Table S4. Top-ranked CpG sites which differed between groups 1 and 2 (gDNA vs. clDNA - ST2 and ST3). Table S5. Top-ranked CpG sites which were common between groups 1 and 2 (gDNA vs. clDNA - ST2 and ST3). Table S6. GO enrichment analysis for genes where top-ranked CpG sites are located. Table S7. Enriched pathways (KEGG) for genes where top-ranked CpG sites are located
Genes (2368): CBLB, HMGCLL1, HDAC4, PACS2, LPCAT1, AP2A2, KIT, DRC7, SLC5A10, TBC1D3C, KRT85, B3GNT2, KLF12, EMILIN3, SPNS2, SUPT3H, NGFR, SOD1, NAB1, OR8J1, STOML3, CAPN13, TTLL1, DOCK3, CFAP99, PLA2G7, KLK11, FBLN1, PHC1, QDPR, LPAR5, ABCA13, LILRB4, TUBB6, YIF1A, BPIFB2, ZFYVE16, FSAF1, GPRC5D, PPP6R3, ANO2, DCLRE1C, RBMS2, MPP2, D2HGDH, CMC1, INSYN1, CHST15, DNAJC9, MSANTD1, TRPM8, KRT34, TMEM182, ANKFY1, DSPP, TMEM132B, STK24, WDR1, CHD7, CGNL1, MFSD6, AFG1L, ERAP2, TRIM9, KCNJ3, TPSD1, TPPP3, HYDIN, GABRA6, PADI4, CELF2, CXADR, CACNA1C, LMX1A, PIM1, MRPS25, RNFT2, SYAP1, TCF4, RMDN3, SPRR4, FAM184B, MED9, PRKG2, WNT7A, PLCB1, MAPKBP1, RNF213, RNF169, NR5A2, PKD1L2, SLC17A4, LARP1, KITLG, HTRA1, ARRDC5, NFE2L2, DHRS7C, PLEKHG3, PCDH1, MRGPRD, HTR3E, ZNF99, TMEM59L, MARCHF10, BRSK2, HHATL, SIPA1L2, GPD2, GCSAML, TENM4, TSC22D1, ACSS2, C3orf22, ARID1A, SLC6A17, NDUFA5, TCN1, CSPG4, TNF, GPR158, GRIP2, PIK3AP1, DBH, MMP24, HECW1, S100A2, CDH1, PLEKHA6, RUNX3, CCL4, RP1L1, IPCEF1, PHC2, IL36G, SLC44A1, FMN2, CHST9, SPON1, OSBP2, WFDC12, GTF3C3, ZNF423, NANOS1, IL36A, ADGRF1, PARD3, NRP2, GPR162, UNC5A, CLEC5A, SPATS2, NPHP1, PLEKHA5, TEAD4, SH2D4B, DAOA, DENND11, ATOX1, APOL6, WFDC11, SYT13, CLVS1, APP, NUMA1, MFAP3L, ARHGAP25, CPXM2, FABP6, ZBTB16, PRR16, TTC8, FNDC3B, SGMS2, GULP1, IMMP2L, C1QTNF5, CCDC178, SH3BP4, TMEM150C, ALS2CL, SH2D1B, CADPS2, PHGDH, ADIPOR2, SPEM1, CCDC40, POLM, SHANK2, SF1, KCNJ1, MIB2, MOCS1, KCNJ12, RNF103-CHMP3, TFR2, TM9SF4, DNER, SLC5A11, LARGE1, CLIC6, FOLR1, OR11A1, PANX1, ZNF746, SERINC2, FUT4, HIPK3, SIGLECL1, NPIPB11, CYP4A11, ZDHHC14, RFX3, SCN8A, DNAH12, ADAM19, C1GALT1, HRH1, DCANP1, BPIFA1, PLA2G1B, C1QTNF1, CHGA, KIAA0319L, NRG1, DENND4B, SLC25A24, PDE1B, CA7, ARID1B, PLET1, L1CAM, MANBAL, NEURL1B, SLC44A4, ZNF536, PHLPP1, MOB1A, BABAM1, LAMB2, PROM2, DHX35, ATP10D, TPCN1, NLRP3, THSD7A, TPO, ITGA11, KLRC1, TAB2, FRAS1, STK32B, ZCCHC2, NPY4R, KIF1A, ANK1, RBM17, LRPAP1, HRH2, TBC1D12, SCNN1A, SPAG4, BPIFA2, CPA6, CDH4, TRPM1, PHOSPHO1, CNIH3, FBRSL1, SGK2, ABCC4, CCSER1, IGSF23, KRT38, DEFB127, OAZ3, SLC35E3, SLC34A1, ST3GAL5, DDR1, RYBP, GP9, RBFOX3, DHX16, TEX26, ADAMTS16, TNNI1, OR8B4, MYT1L, ESRRA, KLHDC8B, OR2B11, BMF, TP53AIP1, SORBS1, ENTPD2, RORC, CA1, DCD, GABRB3, VEPH1, SH3RF1, SERPING1, RGS3, ZNFX1, COL21A1, GABRP, FARP1, ZBTB47, DRGX, ITIH6, SMG6, CD96, ANXA6, GNA11, FBXO16, EFNB3, ZDHHC19, NCF2, ASH1L, ART1, SFTPB, WDR25, DLG2, TTC7B, CDCP1, NCAM1, TMCC2, MYLK, CD80, ST3GAL2, HSPBAP1, ATP10A, TLN2, EML1, CNGB1, TGM6, CFAP299, FCAMR, ACTN1, POLR2F, ADGRG3, THSD7B, XKR6, BARD1, BPIFB6, SNPH, MAP3K4, SLC22A5, NUAK2, NFKBIA, SLC12A3, OLA1, VAT1L, PLXNA2, CLEC4F, SPINT3, BBS1, SPTB, HP, SEMA6D, C17orf75, KIF7, SPEG, ROBO1, FOXN4, PIWIL2, ESRRB, UNC5B, LTO1, ETS2, NCKAP5, TUB, DLC1, P3H2, SLC14A2, TBC1D15, CEACAM4, TRIM26, RHOBTB1, TDRD5, CYP2F1, GGA2, FLI1, EPHX1, IRF8, FANK1, CD5L, KRT6B, PASK, CTNNBL1, WDHD1, TMEM8B, RUSC2, ZFYVE28, PIK3R5, LTBP1, PLA2G4C, DSP, GCOM1, IGSF21, TBC1D26, KLC4, ZHX3, TRIM54, HSPB8, SMAD3, SPATA31H1, BHLHE40, ABHD16B, FREM2, TM4SF20, STMN3, OCLN, CDH22, CDX1, KHDRBS3, MED13L, CPNE8, GMEB2, CYP2B6, RERE, FBXO15, JAKMIP1, GPR157, SEMA5B, NIPA1, PCSK6, IL17RA, TRIM63, ANKS1B, KIAA0930, FGF6, NEK9, TRRAP, PLXNA1, CLEC2D, NANOS2, ETNK2, CD276, CLPS, SCN7A, TXNDC15, CEACAM18, NOS3, AFAP1, CAMTA1, GABRR2, MTHFD1L, PDIA5, TAFA4, SLC22A17, LMNB1, NXN, WBP1L, GNB1, CDYL, NR3C2, DNAJC1, KAZN, EXOC2, WFDC10B, LRMDA, TPST1, TSPAN9, PSORS1C1, NFAM1, JAM2, PPP1R21, ARHGEF10, TC2N, ODAD4, EVA1A, USP43, AGBL2, GABRB2, PDE4B, SPOCD1, GUCA2B, KLF7, APBB2, ERGIC1, MARCHF4, TNIK, PUS7, RALY, DENND1A, ABCC8, TMED10, UTRN, CSNK1G2, VPS13D, SH3PXD2A, EDARADD, TNRC6A, SLURP1, NR4A1, DOK3, PIGS, ARFGEF2, IGFBP2, RAB1A, RIMS3, PAQR5, TERT, CRTC3, FCRL4, MEIOSIN, TAL2, SEPTIN11, SLC35D2, RPN1, LYZL2, FLT4, EPX, CTSE, RRAGA, CA5A, DISP3, TENT4A, ZDHHC2, VWA3A, CAP1, PLD1, ADAM11, ICA1, NOX3, CYP11B1, OSER1, RXRA, ANXA2, NAALADL2, UVRAG, DAB1, PHAF1, MEOX2, COL13A1, CCL28, JAK1, AGO2, CLMP, USP34, CXCR1, AUTS2, IL21R, CACNA1D, SPTBN1, EHD1, SERPINB7, ZNF74, ANAPC10, CDC20B, DENND2B, OC90, PTPDC1, CACNA2D3, CACNA1E, SLC35H1, SLC16A10, RAB36, ACTN2, KIR3DL2, CHST11, AKR1C2, PCBP3, IRAG1, NFASC, LDLRAD4, STK32C, PLD3, PPCS, HOGA1, PLXDC1, TEX9, ACYP2, RPS6KA1, HADHB, ROR2, OBSL1, KCNC4, CASZ1, METTL22, NSD1, UCK2, L3MBTL1, FEZ2, ATP5F1E, TEX30, PLEKHG4, PHF20, MAP7, ACTR3C, ADGB, MAPRE3, ADRA1B, FCAR, NSMCE2, DPPA3, PPL, MYL3, STXBP1, TMX1, MICAL2, SORL1, LIPF, SLC39A3, BFSP2, ADGRV1, TBC1D16, KIF21B, CNTN3, MYO15A, FGD2, RCOR1, PITPNM2, PHACTR1, DOK5, AGBL1, TRPS1, TBC1D8, PPP2R2C, C5AR2, FSTL4, THSD4, HR, TDP1, SLC25A37, MTCL1, RAD51B, SYTL5, TMEM270, DLGAP4, GLIS3, GPR26, PLEKHA1, ARHGDIG, ISG20, EMB, RTN4RL2, CXCL12, MTSS1, DIS3L2, FGF14, MYL5, DISC1, SLCO1C1, CLNS1A, GZMK, ACVR1, PPFIA4, CORO2A, LRCH1, COLEC12, S100P, LRRC8E, KRT74, CDYL2, SH2D3C, SCGB1D2, PKNOX2, SCHIP1, TTLL8, STX8, SLC44A3, MAML3, SLC25A21, PIK3R6, RAMP3, MAST1, LINGO1, MYO5C, OLFML2A, PITPNM3, FAM124A, ZNF454, MUC5B, SCARB2, NEGR1, FBXL17, NSG2, HLF, KREMEN1, INSR, ITIH1, SULT1B1, NPBWR2, EPPIN, FBXL18, PTPRM, TMTC1, BAZ2B, STN1, DOCK11, KRT9, LMTK3, ARFGEF3, SLC6A14, CCDC81, NID1, KLF17, KRT35, STAMBP, ARK2C, NTN1, MTUS2, TAFA1, PRIMPOL, LGR5, PHLDB1, KRTAP19-8, SEC16B, FCHO1, CDR2L, SHC3, TRHDE, PVALB, KIAA1671, RNF170, SQLE, LCN1, MAPK8IP3, FRMPD1, B2M, ADCY1, LALBA, B4GALT5, MRGPRF, MAST4, SPSB1, FAM219A, ARSB, IFI30, CPEB4, ITIH3, MAP3K7CL, SPARCL1, ACBD6, E2F5, ABR, ZFHX4, FTH1, CP, SORCS2, MSI2, AOAH, TTLL11, COMT, GSS, PDYN, IL5RA, PALLD, CNR2, COG6, PUM1, NHS, SMCO2, PXDN, CARMIL3, RHOG, MAPK14, IRF2, KSR2, DSCAM, GLIS1, RARB, GABBR2, EPG5, STK39, CAMK1D, CSNK1D, FLACC1, PLPPR4, TEKT5, CES4A, ABCG1, STUM, TMA16, MARCHF7, CTSB, TCF12, NUTF2, KIF25, CACNA1H, SDK1, CCND3, HIPK2, ZC3H12A, PLA2G4E, ZNF318, CFTR, RHOJ, DGKD, MYO9B, MOB3A, PADI2, ASAP2, PDE9A, SOD3, NANOG, MYO10, SLIT1, PDE8A, GRM3, MYOF, ENC1, AHCYL1, KCTD1, IGSF9, WDFY1, ST18, ANKRD40, PLAAT5, SGCZ, BAHCC1, ZNF507, BSND, MNAT1, PCGF3, PIEZO2, EBF4, NINL, TCP11, EDNRA, RIPOR3, DPEP2, BAG3, DTNB, BMPER, VMP1, MTMR11, DNAJC3, NPFFR2, RSAD2, ZNF385A, KIAA1217, PTPRU, MACROD2, NELL2, KCNQ5, CARD11, FMNL3, SLC38A10, KANK2, NAPSA, APBA2, HSD17B8, PDZD2, OR2A2, BRPF3, KIAA1755, PHGR1, DENND2D, ENOX1, LACTBL1, ANKRD13D, CRYBB1, PTPRCAP, OSBPL5, GPLD1, TBC1D5, FARS2, DCC, WSCD1, PHACTR3, ITGAD, ATP11A, EBF2, CHIT1, DLAT, KLHL6, MACROD1, ZBED3, CRTAC1, NUAK1, PLEK, PDE4DIP, ANO7, VWF, CACNA1I, CHRM3, GRXCR2, USP35, RCBTB2, ABLIM1, PAX4, FGFR1OP2, MEGF6, NKD2, TNIP3, ADCY5, SDSL, PTPRN, VPS29, CEMIP, SNAPC5, SPRED2, FLNB, TAF4, EPC2, SIRPD, ZFAND3, ACKR1, SEMA5A, TTC23, GRIK2, TACC2, FSHR, RASAL2, RNF10, CCDC126, ESYT3, ITPR1, SELENBP1, LMTK2, TANC2, R3HDM4, NKAIN3, SUFU, PLEKHG4B, C6, SRPK2, UPF2, TOGARAM2, CENPW, CAMK2A, PLXNA4, PLCB4, EFCAB6, COLEC10, RYR2, CEP192, WTIP, PRRG2, ART4, TNP1, RFPL4B, CPLX1, CLRN3, DNAH5, CSMD2, FCRLA, MLLT1, PTPRF, MBL2, ANKRD55, CD300LG, CD36, PRM2, SYK, CLIP1, HMBOX1, NOD1, AFF2, REG4, SLC5A1, NMNAT2, PLOD1, CCBE1, PPP1R18, EYA1, SV2B, DHODH, NRG2, SEMA7A, ZZEF1, ITSN1, PLEKHG7, SRGAP1, ENTREP1, CPA1, RHBDF1, ZNF385B, PWWP2B, DGKH, ITGAL, SCTR, KCNH8, ACO2, GPC6, GNAO1, IL22RA1, PLCG2, RASSF5, BRF1, IL40, SLC36A4, WASF3, PLLP, EBF3, VNN2, SLC26A5, SLC9A9, MCC, LRP2, TFEC, S100A16, GRM4, CST8, ARF5, ARHGAP24, CLSTN2, SYT1, CBX6, A4GALT, ARHGAP17, ZNF467, SLAMF9, ASTN2, PRKAR1B, REEP1, OMP, FLT3, LILRA2, MADD, MTMR4, BRD10, LRRC9, PBX1, CFHR1, NUDCD3, PCSK5, KCNQ1, GABRR1, PRDM2, INSC, ITGA5, PREX1, RASA3, LSM7, SMCP, PIK3C2G, GUCA1B, SYNPO, RXRG, SH3BP1, MGLL, CPS1, SOBP, ABCC6, LIMCH1, JAZF1, TSNARE1, VAMP5, SFXN1, CCDC87, ZNF263, GFAP, PRSS55, MINPP1, LYN, SLC60A1, PDE7B, AFF1, MEIS2, PKP2, ATP6V1B1, PCCA, RGS7BP, TNRC6C, CCL13, ACSL1, OCA2, PLAGL1, PTPRG, DEFB136, RAPGEF1, PLPP3, RALGAPA2, SEC14L5, CWH43, NLGN2, P4HA3, CIMIP1, HNRNPUL1, RPS6KA5, LYZ, CD79B, SARDH, CARD14, CLNK, VIPR2, FRMD4B, GLP2R, THEMIS2, CORO1A, SMOC1, ADAMTS14, ZSCAN5B, GRIP1, MYH11, ATP9A, APLP1, WIPI1, LCA5L, PLXNB1, SUGCT, LGI1, PLXDC2, LEF1, GALNT17, ESRP1, AMOTL1, SLC22A11, PDIA6, SPINK1, PLCD3, CD63, TCF7L2, BCAR3, DNM2, LTF, BBS9, CDH13, CCDC33, NPY5R, SLC1A7, SUN1, OPCML, SLC66A1, MEI4, MYO1D, COL4A1, ADGRB1, CHD6, RPH3A, GFRA2, CRABP1, SEPTIN9, ALPK3, MRTFA, TYW1B, PGLYRP3, ADGRE3, GAL3ST4, RBKS, HEPACAM, PHLDB2, SLC45A1, DNAI4, PNMA5, ASB10, UBL7, PRKCG, DGKI, KIRREL3, ADAMTS2, ELL, KANK1, SRD5A2, CPB2, DUSP5, PEG3, BHMT2, ATOH8, IL16, ZEB2, LRRK2, NEK11, CCDC9B, ZDHHC11, KALRN, ANXA13, TNFRSF11A, EPB42, PRPH2, GALNT13, RBFOX1, TMOD3, PDE2A, MROH9, STS, MAP4K3, MITF, SDC3, CRYL1, SYNPR, MBNL1, CXCR5, TENT5B, KCNJ6, ANO10, AKAP6, GPR20, FAM20A, RHBDF2, UBE2W, ERICH3, SLC6A9, GRIK4, SPATA13, GFRA1, KIF4B, ANK2, NRXN3, SAMD4A, AP1AR, CXXC5, GRK5, EPHB3, USP2, LYPD6, CD180, CACNA1B, SPOCK1, PALMD, OR6Y1, ACOX2, XXYLT1, FCRL6, SKI, FAM78B, SPRR2G, BTBD9, WT1, TG, SVIL, ST6GAL2, ATN1, BMPR1B, FZR1, GNAQ, NRM, MYOC, IL2RB, CMIP, SAAL1, GH1, SCN5A, PTK2, TRUB1, ZNF366, CCL26, TAOK3, OR13F1, MYOM2, BCAS1, MYO16, CBFA2T3, AKR1C1, TEAD1, JCAD, RANBP9, OTOA, PNOC, RXFP4, AGAP1, CCDC12, PAX7, SND1, OLFM3, RORB, PPP2R5C, SSH3, SGK1, IL36RN, CACNA1A, ATP12A, CSMD1, KCNIP3, CSNK1G1, MYH7B, SUSD4, POU6F2, JAML, ACE, GPR55, SLC26A1, TRIM15, CLEC16A, SP140, PTPRT, SPSB4, TRIM42, LASP1, IGSF10, TMEM225, PTPRN2, SLC4A11, FOXI1, ZNF404, RAB17, BMP7, CNMD, SLC13A5, SYNDIG1, TGOLN2, SHROOM4, STMN4, SULT2A1, ADCY2, CHCHD10, EYS, FHOD3, CNOT6, FMNL2, GPIHBP1, SATB2, DTNA, KCNG2, PRSS23, EGFR, DNAH2, CDHR2, SLC4A5, NLK, RSL1D1, ARHGAP42, OR4D1, GASK1B, GRAMD1B, CAMK2B, PNPLA5, EXTL1, LIMA1, PARD3B, SMIM14, RCAN3, MAFA, SGMS1, GPM6A, MIP, FAM131B, DCN, FXYD2, LIMK2, DSE, CFAP221, GAL3ST3, RNF220, CALML6, LRFN5, MMP12, PRKCE, LCP1, PPBP, PRR15L, ANPEP, ST6GALNAC1, BIRC3, S100A7, MYO5B, IDE, COBL, HIVEP3, ESPN, SUSD3, EDC3, LPP, KRT76, OR51A7, ACOXL, CTDSPL, PARVB, SLC15A5, IL2RA, CCDC6, CDH2, ATP6V0A1, C20orf202, QRFPR, FRMD5, GMNC, GRID1, PLA2G3, HCN1, MAL2, DIAPH1, ADAMTS9, MFAP5, PLA1A, TRIM2, FRMD4A, CDK5R1, LRRFIP1, IRF5, NFATC1, SCAMP1, KIFC3, SH3RF2, FOXN3, SNX8, PHACTR4, SLC6A3, SLC19A3, DSCAML1, EXOC6B, NEIL2, BCL11A, QTGAL, TRPV5, EYA3, NEK6, TCF7L1, LOXL2, CTNNA2, ACSL3, MACO1, PCDH15, CAB39L, HNRNPLL, PAH, ZFR, CCDC88B, EPHB6, ARHGAP26, APBA1, KIF20A, CELSR1, TMEM134, GAB2, LRIG3, MOV10L1, TDRP, CREBBP, CST4, PAK5, GDPD4, CSTA, HLCS, PRAM1, ANGPTL6, DUSP16, OR51G1, FER1L5, GRM7, DCSTAMP, ACACB, TNFRSF1B, RASAL1, NOTCH4, EFS, NOS1AP, YIPF6, UNC80, PILRA, XRCC5, GASK1A, SYN3, TFCP2L1, ZSCAN18, P2RX5, YPEL2, HSF2BP, EDAR, CHST8, PRKCI, NTNG2, SFXN3, NALF1, TP53INP1, SEL1L3, NCALD, PTPRQ, ZP3, CDH23, DNAH1, RGS8, GALNT15, PGK2, MMP11, CNNM3, RAP1GAP2, PCDH7, TNFSF14, TAFA5, PCSK9, HSD3B2, GPR142, LIMS1, DUS1L, MYH14, SYT7, CELF4, LAT, PRKN, INO80C, MAPK4, LMTK1, FPR3, VAT1, CHD3, PPM1E, DLEU7, SACK1H, MGMT, NXPH1, CASP6, SCARA3, PIGL, GNB5, GALNTL6, TBX10, PAX5, SMPD3, CMKLR1, TMIGD3, WDFY4, CYP2A13, ANKRD11, CIMAP2, ANKFN1, FBXL13, RASGRF1, FAM193A, FCER1G, SSUH2, RYR3, GABRG3, DHRS3, REC8, CFAP77, DOCK1, TOP1, SLC35F3, LCE1B, SUB1, SLC4A10, SPIDR, FMN1, KCNE1, SERPINB2, FAM25A, ARMH1, MALRD1, RHOH, RTL1, IZUMO1R, FAM81B, GSTO1, COX4I2, LHFPL3, RAB10, SRRM3, GRB10, MAGI2, CAMK2G, ATXN7L1, NAA60, DPH7, EPHA3, FAM117B, UNC5D, BABAM2, CFAP251, NALCN, CDC25B, KHDC1L, GRIK5, ANKRD1, STAT6, RGS12, OCM2, FBP1, ZNF652, GREB1, PCNT, CSF3R, IP6K3, ZNF319, PACSIN1, TENM2, MRPL55, ADCY9, ITGB1, KATNIP, USH2A, FHL5, STIM1, CA5B, TCEANC2, SLC35A5, NRG3, NDUFB8, TPH2, PRUNE2, ADGRG1, CDH5, ADARB2, STX18, CLIC5, RUFY4, HS3ST4, CD300LB, DUSP2, TMCO5A, PIK3R3, DNAJC18, ENPP6, BDNF, MLIP, RALGPS1, PLXNB3, PIRT, COL22A1, KCTD8, TAMALIN, PEX14, TSHZ2, TSHZ3, ZDHHC21, ST3GAL1, RIC8B, RAB8B, ZSCAN10, OR8H1, FLNC, LHPP, ERC2, CRYGB, ITGA9, DNAAF9, DDX21, CADM3, DLGAP1, TOP1MT, CIDEC, NFIB, NUP50, CRB1, VSTM4, FAM178B, CRB2, SLAMF1, IBSP, VAV2, SULT6B1, PTK2B, ROBO2, KCNH6, CATSPER2, SALL3, TKFC, MED26, RPTOR, CORIN, OBSCN, RTN4RL1, CYP3A5, CACNG2, CYB561, PARN, FAM13C, PKD1L1, KRT33A, PDE4D, SIPA1L3, ELF5, RTL4, LTA, RGS13, DEFB134, MS4A6A, NOX4, CRYBB2, CALCRL, SPOCK3, PLCE1, SCUBE1, ANGPT1, BSG, GRAMD1A, ZBTB20, SOX5, SLC16A3, AVIL, WWOX, OR4C46, DCAF4L2, ZFAT, ST6GALNAC3, ABCA4, TENM3, CLEC10A, DIP2C, SACK1F, PCDH17, CDHR1, ADGRB3, VPREB3, BSN, LILRA4, SHLD1, GABPB1, WDR49, RGS6, WLS, THBS2, SHOC2, PDLIM4, LARP4B, GXYLT2, OPN5, ERN2, UMOD, TIFA, MORN1, NPAS3, PGM1, TMEM132D, CNTNAP5, WSCD2, RSPH1, TMEM132E, IFITM1, TRABD, USP31, ZFPM1, DRC11, MATR3, ANO1, OCM, METTL8, RORA, NTM, INPP4B, CNGB3, BLM, COL4A2, ABHD12B, CYB561D1, GRIK3, LIMK1, REG3A, HSPG2, ACSBG1, BCL3, PLCH2, ZNF710, TSPAN3, CTSZ, ADAMTS17, KANSL1, MAGI1, BPIFB1, RBM47, COL5A1, LDB3, LRRC27, GRID2, VAMP1, GLUL, IKZF2, PATL2, FAM167A, SNX29, PLEKHO2, KCNMA1, CES5A, IQUB, SLX4IP, PSD3, SLC1A2, AGPAT3, TRPV2, FYN, DYM, POF1B, ACACA, ATG13, MPO, TIMP2, FAM151B, STX7, SPMAP2L, ANKRD6, SDK2, KCNG3, OR9Q1, GLB1L2, BORCS5, ATP2C1, SHISAL1, DNAI2, EPHB2, HTR4, MPHOSPH8, STON1-GTF2A1L, TRABD2B, TPD52, PLTP, GALNTL5, GALNT18, WDR72, MARCHF8, NIPAL3, EPAS1, KCNT1, ANKH, NCAN, GNB3, ASIC2, KCNN3, OTOF, THY1, DEFB126, KDM4B, RNF14, MCM5, SLIT2, DENND2A, TNS1, ABI3BP, C14orf180, NRXN2, ABCB4, DHRS7B, TECRL, FAM110B, ATP7B, PRORP, RETREG1, OR10G4, MAML2, ZSWIM7, MVB12B, CNTN4, RREB1, CD55, AOC1, FOXP1, IMPG2, DGKB, TNFRSF13C, TBC1D22A, RAI1, TBC1D1, TRAF4, DDR2, TBCD, PRDM10, ZNF516, ITGBL1, ARHGEF16, LYZL6, USP18, UMODL1, AP1B1, SPIRE2, AHNAK2, EPS8L2, MOBP, GAS7, SLC8A1, FBXO36, PDLIM7, NCOR2, RPH3AL, SH3TC2, PRCD, FGD3, CUBN, CHST1, NGF, BRD1, PLEK2, RGS14, KIAA1549, MSRA, GJB4, KRTAP3-3, PARD6G, ESF1, TRPV1, SPART, RAB11FIP3, CCNA1, DAPK1, TGIF1, SAMSN1, ABCB5, B4GALT1, ZNF729, MYO1F, USP10, BANF2, ATG9B, PPP1R37, GRIN2A, SPATC1, HLA-DPA1, FGD6, ELMO1, LY6G6C, DAB2IP, LOXHD1, NOS1, KCNQ3, SLC4A4, EVI5, ABCC3, FOXK1, SLC23A1, PLEKHG1, SH3BP5, TMEM273, NID2, TRAM2, FANCA, SLC10A2, TTC7A, TSPAN18, CST1, RIMBP2, S100Z, HSD11B1, TMC7, OR8U3, MAGEB17, RAP1B, TRERF1, FCGR2A, PLPP4, NEMF, LRRC4C, ZCCHC14, STATH, OLFM2, FOXO1, IL38, MEI1, HMGA1, PAMR1, OR10X1, HS6ST3, MSH4, DDAH1, DEFB128, CRY2, NWD1, PACSIN2, PDE10A, MYO7A, PRR5L, SNUPN, LSM4, SHROOM3, LIMS2, VWA3B, INPP5D, OR5M1, VPS28, NARS2, VRK1, SLC7A10, IQSEC1, LEMD1, SERPINA3, INTS3, DHRS7, CCDC106, SEMA3B, EPS15L1, MYO1B, FBXW7, COL9A2, ABLIM2, GH2, CPNE9, NINJ2, SEMA3D, SLC38A12, TEC, ITGAE, SACM1L, SERPINB12, KIF6, ZNF541, CPNE4, NKAIN2, C10orf53, BTAF1, SGSM1, C9, REV3L, ST14, CHRNA2, C1QB, HOXA3, ZNF106, ZNF592, DNAJC27, RAPGEF6, EEPD1, XYLT1, ZCCHC7, TRAF3, SH3GL2, MBP, PXN, CNGA4, MPRIP, TPD52L1, BMERB1, BDKRB2, TNXB, CELF1, NAV2, FAN1, CANX, DRC3, VRTN, SCUBE2, GALNT14, LYST, SCRIB, PTGES3, PRDM11, EAPP, CDA, MCM10, CREB5, HIRA, LCE2A, DNAH9, GDF2, AKAP12, RELN, IFNG, ADAP2, SFTPC, ZCCHC8, GP2, SYT3, NAV3, MYO15B, SPATA16, CPAMD8, TBC1D14, SBNO2, FAM194C, KRT80, FN1, SERINC5, RUNX1T1, SNRPN, SPAG16, CTNNA3, PRDM15, DCT, MAT1A, GOLGA6D, PEAR1, GSG1L, SLC25A29, PLEKHO1, KSR1, FHL2, SMAD9, HTRA3, ABCA9, IL6R, TTLL4, PIWIL1, SLC6A11, FRK, TMEM132C, CXCL5, CTTNBP2, CFDP1, EZR, ZNF148, KRT40, ST3GAL4, ARSG, COBLL1, MYH9, MGAT5B, SH3KBP1, QSOX1, ABLIM3, PARVA, N4BP3, ABCC2, ENPP2, TMEM52B, ZNRF1, ZNF395, EYA4, ADGRL3, C16orf96, GRB2, PARVG, ZNF668, SOFU1, ELN, ATP8B1, RRM2, SWAP70, PDCD1LG2, VDR, IFT140, SBF2, FRMD6, SIGLEC1, WWC2, CFAP45, ATP1A2, PARP1, ROR1, MAST2, SETBP1, GAPVD1, DNAH17, CUX2, EXT1, CR2, ZFPM2, NEK4, MGAT5, TTBK2, B3GALT1, USP6, OR8D2, IGFL3, CCDC177, OBP2B, LRRN2, EPB41L1, AKR1B10, CDK19, MAP4K4, NOBOX, FNBP1, TRPC7, UST, MAN1C1, TTC6, SCAF11, IL36B, CPED1, DAPL1, SHISA9, DOK6, CSK, SLC15A4, MGRN1, FGF1, ALDH1L1, ITGA2, TTC28, OR52E4, PPP4R3C, TRIL, MPPED1, TMED8, TPSG1, RNF121, CD53, PTGER2, OSBPL1A, DCAF17, LPAR1, NRP1, CD86, FAM20C, CMTM4, PLEKHA7, PPP2R2B, ATP6V0D2, BIRC2, GLRA2, TRAPPC9, PRICKLE1, ABTB3, ODC1, SRGAP3, WHRN, OR56A3, ICOS, SLC6A2, SLC22A15, CCDC149, OR1J2, SMOC2, EXOC3L1, TRPC6, TNC, CACNA1S, GNAL, FLT1, CTBP2, TREM2, PKP1, UBXN11, MIEF1, SLC2A1, TEK, AKR1B15, MAP2K6, CCDC85C, NMUR2, FAIM2, VTI1A, SORT1, COL11A2, CLIP2, ARHGEF7, KCNJ15, ADAP1, EYA2, WNT7B, KRT23, PNPLA7, MFHAS1, SLC38A4, NADK, BMP1, FBXL7, USP7, COL15A1, FBXW10B, PITPNC1, TDP2, VAC14, NCK2, DHX15, HGSNAT, COL9A1, HCK, RASSF3, FHDC1, SUSD6, STAB2, AFAP1L1, ZSWIM6, VPS33A, CAMKMT, NXPE3, COL27A1, PACRG, ALOX5AP, CYP4F2, SHC2, HFM1, SLC18A1, LONRF3, DKK3, NOD2, DERL1, SCAND3, MRPL1, PLA2G4D, SAXO1, FBXO31, PALD1, BCAM, NEDD9, SLC22A23, IGF1R, KLHL36, DPP6, PCK2, TBATA, ACAT1, PPM1F, OR4X1, LYPD4, SHD, DLGAP2, WNK2, CHN2, TRPV6, BID, DCAF5, ARHGEF11, SIT1, ACOT7, PIEZO1, KCNIP1, SCGB1D4, SLF1, FAM193B, MEGF11, MAGEC2, RAB30, SPATA7, FUT8, KPLCE, CYB5R2, UNK, BCL7A, SLC4A8, LPCAT2, NKAIN4, ADAM12, NRXN1, TPD52L2, SHROOM2, ADGRL4, BMP6, TRDN, FHIP1A, CMSS1, CDK14, MYL1, DLG5, GNAI3, ITGB5, C1QTNF7, PDE1A, SLC9A2, PABPC1L, GLI2, SYT16, WIPI2, MCF2L, OR6B2, HPSE2, CBS, PRKCZ, TOX, LDLRAD3, SNCA, CAPN14, PPP3CA, RAB37, MPPED2, RABGAP1L, CIB4, DISP1, FILIP1, CSTPP1, PALM2AKAP2, SLC25A18, ARHGAP27, SEMA4B, CFI, MAD1L1, KCNK9, MYOG, DDX59, TEX35, ATP8B4, CHD5, INSL3, MYBL1, VDAC1, PTPRZ1, SMIM22, CLSPN, LRRC74A, CCNY, ASTL, DUS2, AZU1, TMC1, ARHGEF10L, NCR3, ZZZ3, NMT2, NOTCH3, ABTB2, CSGALNACT1, AGXT, PAG1, PEBP4, ARAP3, OR4D2, PRDM16, ANKUB1, RUNX1, MAPRE2, CHI3L2, SLCO5A1, MUC12, QTMAN, MEPE, KCNK2
